Paper: PMC7275674
Source: Rummagene, which extracts columns of genes from supplementary tables. Genes are given as human symbols even where the study used another organism, and not in the table's order.

Column: peerj-08-9273-s001.xlsx-Sheet1-Gene_symbol
Caption: GSE46517 gene up regulation  Click here for additional data file
Genes (635): ABCF2, ACBD3, ACOT7, ACP5, ACTB, ADAM12, ADAMDEC1, ADAMTS13, ADGRB2, ADGRE2, ADRM1, AEBP1, AEN, AFDN, AIMP2, AKR1B10, ALDOA, ALG3, ALOX12B, ANK1, ANTKMT, AP1B1, AP2B1, AP2S1, AP3D1, APC2, APOBEC3G, APOE, APOL2, ARF3, ARHGAP11A, ARL4C, ARMC9, ARPC1B, ARPC3, ASPM, ATF5, ATOX1, ATP13A2, ATP2A2, ATP6AP1, ATP6V0C, ATP6V0E2, AURKA, AURKB, AVEN, B4GALT5, B4GALT7, BAX, BAZ1B, BCKDK, BID, BIN3, BIRC5, BLTP2, BMAL2, BMP1, BMP2K, BRCA1, BST2, BUB1, BUB1B, BUD23, C1QA, C1QB, C2, C5AR1, C6orf62, CABP5, CACNA1G, CALCB, CALU, CAND2, CAP1, CARHSP1, CARS1, CCK, CCL18, CCL5, CCNA2, CCNB1, CCNJL, CCR1, CD14, CD163, CD2BP2, CD55, CDC25A, CDC25B, CDC27, CDC37, CDC45, CDC6, CDK1, CDK16, CDK2, CDK5, CDSN, CEBPB, CEBPG, CEMIP, CENPF, CENPM, CENPN, CEP55, CFL1, CGGBP1, CH25H, CHFR, CHIT1, CHMP1B, CHPF2, CHST11, CITED1, CKAP4, CKS2, CLCN7, CLPP, COL4A2, COLGALT1, COMMD4, COMMD9, COPG1, COTL1, COXFA4L2, CRCT1, CRYBB1, CSF3R, CSK, CSNK1D, CSNK1G2, CSNK2B, CSTB, CTDP1, CTNNBL1, CTNS, CTPS1, CTSA, CTSB, CTSD, CTSH, CTSL, CTSS, CTSZ, CXCL2, CXCL9, CXCR4, CYBA, CYBC1, CYP17A1, CYTH1, CYTL1, DAZAP1, DBF4, DDA1, DDX39A, DDX49, DDX52, DDX56, DEF8, DENND4B, DERL1, DHX8, DIO2, DLGAP4, DLGAP5, DOK1, DPP3, DRAP1, DRD2, DSC2, DTL, DUSP14, DUSP4, DYSF, E2F3, ECM1, EFHD2, EGR4, EHD1, EIF4E2, EIF4EBP1, EIF5A, ELAC2, ELOC, EMC8, ENC1, ENO1, EPB41, EPHB2, EPN1, EPS8L1, EXOSC4, FABP5, FANCI, FBXO38, FCGR2A, FCMR, FEN1, FGFBP1, FH, FKBP10, FKBP11, FKBP2, FOSL1, FOXD2, FPR1, FTH1, FTL, FZD2, G6PC3, GALNT10, GALNT2, GALNT6, GAPDH, GAR1, GATAD2A, GDF15, GFUS, GGH, GINS1, GLA, GNG5, GNL2, GNPDA1, GPI, GPR19, GRB10, GRB2, GRK6, GRM1, GRN, GSDME, GSTP1, GTPBP2, GYS1, GZMB, H2AX, H2AZ1, H2AZ2, H2BC12, H2BC12L, H2BC5, H2BC9, H4C1, HAL, HBEGF, HCN2, HDLBP, HJURP, HK2, HLA-A, HLA-B, HLA-F, HLX, HMGA1, HMHB1, HMMR, HMOX1, HMOX2, HOMER3, HPCAL1, HPS1, HPSE, HSP90B1, HSPA4, HSPB8, IDH3A, IDUA, IFI16, IFITM2, IFITM3, IFRD2, IFT81, IGF2BP3, IGFBP2, IL12RB2, IL36RN, IL6, IMPDH1, IQGAP1, IRAK1, IRF7, ISG20, IVL, JPT1, JUN, KCNK10, KCTD5, KIDINS220, KIF11, KIF20A, KIF23, KIF3C, KLHL7, KLK7, KPNA2, KRT16, KRT6A, KRT6B, LAMTOR2, LCE2B, LCN2, LCP2, LDHAL6B, LDLRAP1, LGALS3BP, LGALS8, LGMN, LMAN2, LMF1, LMNB1, LONP1, LOXL2, LPXN, LRP8, LRRC59, LRRK1, LSAMP, LUZP1, MACO1, MAD1L1, MAEA, MAGED1, MALL, MAN2B1, MAP1LC3B, MAP4, MAP4K4, MAP7D1, MAPK7, MAPKAPK2, MAPKAPK3, MARCKS, MBOAT7, MCFD2, MCM4, MCM5, MCOLN1, MDFIC, MDK, MDM2, MED8, MELK, MFHAS1, MICALL1, MICB, MIF, MKI67, MLEC, MLLT11, MMP1, MMP11, MMP13, MMP14, MMP3, MMP9, MRM2, MRPS17, MYBBP1A, MYD88, MYH14, MYO1D, MYO1E, MYO9B, N4BP1, NAA60, NADSYN1, NAPA, NCAPG, NCS1, NDC80, NEFH, NEK2, NF2, NFKBIB, NIPA2, NIPBL, NME1, NOC4L, NOLC1, NOP16, NOP2, NPL, NPLOC4, NRG1, NRIP3, NSUN5, NUDT1, NUP50, NUP62, NUP93, NUSAP1, ORAI2, ORMDL2, P2RX5, PAFAH1B1, PAQR4, PBK, PBX2, PCLAF, PDE4B, PDIA3, PDSS1, PEA15, PEX1, PFN1, PGAP6, PGS1, PHACTR1, PHLDA2, PI3, PI4K2A, PIK3CD, PIMREG, PITPNM1, PKM, PLAU, PLAUR, PLEKHM2, PLOD3, PLTP, PMEL, PMM2, PNKP, PNPLA6, POLR2E, POLR2L, POMP, POPDC3, PPARD, PPFIA1, PPIB, PPP1CA, PPP1R11, PPP3R1, PRAME, PRC1, PRR13, PRR7, PRSS2, PRSS3, PSAP, PSENEN, PSMB10, PSMB2, PSMC4, PSMD1, PSME4, PTHLH, PTPN22, PTTG1, PUS1, PVR, PWP2, PXN, QPRT, RAB35, RABGGTA, RABIF, RAD51D, RALGAPB, RASAL2, RASSF2, RASSF4, RBM19, REPIN1, RFX5, RGS1, RGS20, RHOBTB2, RMC1, RNASEH2A, RNF123, RNF24, RPN2, RPS6KA4, RRBP1, RRM2, RRP1, RTP4, RUNDC3A, S100A1, S100A11, S100A7, S100A8, S100A9, SAMD4A, SBNO2, SCAMP2, SCARB1, SCD, SCYL2, SEC14L1, SEC14L2, SEC61A1, SEC61G, SELPLG, SENP5, SERPINA1, SERPINB1, SERPINB13, SERPINB3, SERPINB4, SERPINB7, SERPINE1, SERPINF1, SETD1A, SGTA, SH3BGRL3, SHC1, SHCBP1, SHFL, SIRPA, SKIC2, SLAMF7, SLC20A1, SLC25A13, SLC25A32, SLC25A44, SLC2A3, SLC35A2, SLC39A7, SLC3A2, SLC45A2, SLC4A2, SLC52A2, SLC66A1, SLC7A11, SLC7A5, SLC7A8, SLC8A1, SLURP1, SNAP29, SNRPA1, SNRPC, SOX13, SOX2, SPAG5, SPARC, SPATA2, SPINK1, SPOCK2, SPP1, SPRR1A, SPRR1B, SPRR2B, SPSB1, SPTLC2, SQLE, SRM, SSR4, SSTR1, STX3, SYCP2, SYNCRIP, TACC3, TAF10, TAP1, TBC1D31, TBCD, TCIRG1, TCN1, TCN2, TEAD1, TEAD4, TFAP2A, TFPT, TGM1, TGM2, THEMIS2, THY1, TIGAR, TIMP1, TIMP2, TK1, TLE3, TMED1, TMEM132A, TMEM147, TMEM158, TMEM214, TNC, TNFAIP1, TNFRSF10B, TNFRSF12A, TNFRSF1B, TNFRSF21, TNFSF9, TNIP2, TOM1, TOP1, TP53I3, TPGS2, TPI1, TPM4, TPP1, TPX2, TRAF1, TRIM3, TRIM38, TRIM62, TRIP13, TRMT61A, TRPV2, TTC39A, TUBB2A, TUBB3, TXNRD1, TYK2, UBAP2L, UBE2C, UBE2H, UBE2S, UBN1, ULBP2, UPP1, VARS1, VCPIP1, VDAC1, WARS1, WASL, WDR1, WDR46, WIPI1, WRAP53, WWTR1, ZBED4, ZC3HAV1, ZCCHC14, ZDHHC24, ZFPL1, ZFR, ZIC1, ZNF710

Column: peerj-08-9273-s002.xlsx-Sheet1-Gene_symbol
Caption: GSE46517 gene down regulation  Click here for additional data file
Genes (730): AACS, ABCA5, ABCA8, ACAD8, ACAT1, ACAT2, ACKR4, ACSBG1, ACSF2, ACSL1, ACTR10, ACTR1B, ADAMTS5, ADD3, ADGRA2, ADGRL3, ADH1B, ADIRF, ADRB2, AFF1, AHCYL2, AHNAK2, AKAP1, AKR1C3, ALDH3A2, ALDH6A1, ALDH9A1, ANG, ANK3, ANKH, ANKRD36, ANP32B, AOC3, AOPEP, APBB2, AQP1, AQP5, AR, ARHGAP10, ARHGAP5, ARHGEF12, ARID5B, ARL1, ARL3, ARL4A, ARMC8, ARMCX1, ARMH3, ASF1A, ASMTL, ASS1, ATN1, ATP1B1, ATP5F1C, ATP5PO, ATP6V1B1, ATRX, AUTS2, BAIAP2, BARD1, BBIP1, BBX, BCAM, BCL11A, BCL6, BICRAL, BLOC1S1, BLTP1, BMP2, BMP4, BMPR1B, BPTF, BRD3, BTAF1, BTG1, BTG3, C2orf68, C6orf120, CA12, CACNB4, CADM1, CAMK2N1, CAMLG, CAMSAP1, CAND1, CASKIN2, CAT, CAV1, CAV2, CBX7, CCL27, CCNB1IP1, CCNG2, CCNI, CCSER2, CCT4, CD34, CD44, CD70, CDC37L1, CDHR1, CDK19, CDKN1C, CDS1, CEACAM6, CEP57, CEP68, CERS6, CERT1, CFAP44, CFD, CFH, CFHR2, CGRRF1, CHCHD2, CHD9, CHL1, CHP1, CHP2, CHPT1, CHRDL1, CHRM4, CIZ1, CLDN10, CLDN7, CLDN8, CLDND1, CLEC2B, CMPK1, CNN1, CNOT7, CNOT8, CNR1, COBL, COL14A1, COL4A5, COX4I1, COX5B, COX7A1, COX7A2L, COX7B, COX7C, CPD, CPE, CPNE3, CRBN, CREB1, CRISP3, CROCC, CRY2, CRYM, CRYZL1, CSDE1, CSF1, CTBS, CTDSPL, CTNNBIP1, CUL2, CUL3, CUL5, CXADR, CYP3A43, CYP3A5, CYP3A7-CYP3A51P, CYP4F8, DAAM1, DCAF10, DCHS1, DCUN1D1, DDAH1, DDAH2, DDB2, DDX50, DENND1B, DENND4C, DICER1, DIXDC1, DLC1, DLG1, DLG5, DMAC2L, DMD, DNAJB14, DNAJB4, DNM1, DOCK1, DPH5, DPYSL3, DSG2, DST, ECHDC2, ECHDC3, ECI1, ECM2, ECPAS, EEF1A2, EFEMP1, EFNA5, EFS, EGFR, EHF, EIF1AX, EIF3A, EIF3E, EIF3L, EIF4EBP2, ELN, EMCN, EN1, ENTREP1, EPB41L4B, EPCAM, EPHX2, EPM2AIP1, ERBB2, ERLIN1, ESD, ESRRG, EXPH5, EZH1, FABP4, FABP7, FAM114A1, FAM13A, FAM171A1, FANCG, FAT2, FAXDC2, FBL, FBLN1, FBXO21, FBXO3, FBXW7, FERMT2, FEZ1, FGFR2, FGFR3, FHL1, FIS1, FMR1, FNBP1L, FOXA1, FOXC1, FOXN3, FOXO1, FOXO3, FRMD4B, FRZB, FXR1, FXYD1, FZD1, FZD7, GABARAPL2, GABRP, GALK1, GALT, GAS1, GAS6, GATA3, GATD3, GATM, GCFC2, GDI2, GHR, GIPC2, GLUD1, GMFB, GNAQ, GOLGA4, GPD1L, GPHN, GPR37, GPRASP1, GREM2, GRIA1, GRM8, GSN, GSTA3, GSTA4, GTPBP8, GUCY1A1, HACD2, HADH, HBB, HIBCH, HINT1, HLF, HMGN3, HNRNPA0, HNRNPA3, HNRNPDL, HNRNPH3, HOOK2, HOXB5, HSD11B2, HSPA12A, HSPB2, HSPB7, ID4, IGBP1, IGF1R, IGFBP6, IL11RA, IMPDH2, INHBB, INPP5A, INSR, IPO7, IQSEC1, IRS1, ISOC1, ITGB4, ITIH5, ITM2A, ITPR2, JAG1, JAG2, JMJD1C, KAT6A, KAT6B, KCNJ2, KCNK5, KDM3B, KHDRBS1, KLF5, KLHDC2, KLHL9, KMT5B, KPNA4, KRT15, KRT19, KRT7, KTN1, LAMB4, LDAF1, LDB2, LEPROT, LETMD1, LGR4, LIMCH1, LIN7C, LIPT1, LMAN2L, LMBRD1, LOC728392, LPAR1, LPP, LRIG1, LRP4, LRP6, LRRC1, LRRC17, LRRC37A2, LTBP4, LYVE1, MAF, MAOA, MAP1B, MAP3K4, MAST4, MAT2B, MBNL1, MBTPS1, MCMBP, MCOLN3, MED13, MED13L, MED6, MEGF6, MEOX2, METAP2, MFAP3L, MID2, MINK1, MMP28, MMP7, MORC4, MPDZ, MRPS30, MRPS33, MRTFB, MSL2, MSRB2, MTA1, MTARC2, MTMR11, MTUS1, MUC1, MXRA5, MYH11, MYLK, N4BP2L1, N4BP2L2, NAALADL1, NAB1, NAP1L1, NCALD, NCOA1, NDN, NDNF, NDRG2, NDUFS4, NEBL, NEK9, NET1, NFAT5, NFIB, NFU1, NISCH, NME6, NMRK1, NPIPA1, NPR3, NPY1R, NR1D2, NR1H3, NR3C1, NR3C2, NRCAM, NRF1, NRG2, NSL1, NTRK2, NUAK1, OLFML2A, OPTN, OSBPL2, OSBPL8, OSR2, OXR1, PAIP2B, PALM, PAM, PAMR1, PARD3, PATJ, PAWR, PBX1, PBX3, PCBP2, PCDH7, PCMT1, PCYOX1, PDGFD, PDGFRL, PDS5B, PDZD2, PEBP1, PER2, PER3, PEX3, PFDN5, PGAP1, PGRMC2, PHACTR2, PHB2, PHKB, PHYHIP, PIAS1, PID1, PIK3C2B, PIK3CB, PIK3R1, PIP, PJA2, PKN2, PLAGL1, PLCH2, PLEKHA1, PLLP, PLN, PLPBP, PLSCR4, PLXDC2, PLXNB1, PMS1, PNISR, PNRC1, POLDIP3, PON3, POU2F3, POU3F1, PPP1CB, PPP1R3C, PPP2R3A, PPP2R5E, PPP3CA, PPP3CB, PRKCI, PSD3, PSEN1, PSIP1, PSME3IP1, PTEN, PTER, PTN, PTPRF, PTPRK, PUM1, PUM2, PURA, PYROXD1, RAB11FIP2, RAB14, RAB3GAP1, RAB40A, RABGAP1, RAPGEF5, RAPGEF6, RBM7, RBPJ, RECK, REL, RETREG1, RFC1, RHOT1, RLIG1, RNASE4, RNF128, RNF38, RORA, RPL10A, RPL12, RPL14, RPL15, RPL18, RPL24, RPL27, RPL3, RPL31, RPL34, RPL35, RPL35A, RPL39, RPL7, RPL9, RPS10, RPS14, RPS15A, RPS17, RPS21, RPS24, RPS27, RPS27L, RPS29, RPS5, RPS6, RPS6KA5, RPS7, RPS9, RRAGD, RRAS, RSBN1, RSL24D1, RSRP1, RUFY3, RUNX1T1, RXRA, RYBP, RYK, SASH1, SATB1, SAV1, SCAF11, SCAF8, SCAMP1, SCGB1D2, SCGB2A2, SCML1, SDC2, SDC4, SEC63, SEMA3C, SEMA3G, SEPTIN10, SERBP1, SERHL2, SESN1, SETD5, SETMAR, SH3YL1, SHANK2, SHOC2, SIRT1, SLC12A2, SLC16A10, SLC16A7, SLC25A12, SLC25A36, SLC25A38, SLC35A1, SLC35A3, SLC38A2, SLC41A3, SLC47A1, SLC4A4, SLC4A7, SLC5A3, SLK, SMAD1, SMARCA2, SMARCC2, SMIM7, SMIM8, SNRK, SNX5, SOBP, SOD3, SON, SORBS1, SORBS2, SOWAHC, SOX9, SRD5A1, SRSF6, SRSF8, SSBP2, SSBP3, SSPN, ST13, STAG1, STAG2, STAT5B, STK26, STRN, SUCLG1, SUCLG2, SUN1, SUPT16H, SYBU, SYF2, SYNCRIP, SYNGR1, SYNM, SYPL1, SYT17, TACC2, TBC1D12, TBC1D4, TBL1XR1, TCEAL1, TCF4, TCF7L1, TCF7L2, TFAP2B, TGFBR3, THUMPD1, THYN1, TIA1, TIMP3, TLE1, TLE2, TLE4, TM7SF3, TMED10, TMED2, TMEM135, TMEM168, TMEM204, TMEM43, TMEM47, TMEM8B, TNFRSF25, TNS1, TOX3, TP53AIP1, TPD52L1, TPM2, TRA2A, TRPC1, TRPM1, TRPS1, TSC22D3, TSPAN6, TSPAN8, TSPYL1, TTBK2, TULP3, TXNIP, U2SURP, UBAC1, UBE3A, UFSP2, UGDH, UNC119B, USP33, USP47, VAMP2, VCL, VEZF1, VPS13D, VPS26A, VPS51, WAC, WDR48, WEE1, WIF1, WNT16, WNT4, WSB1, XRCC5, XYLT1, YIPF6, YPEL5, YTHDC1, ZBTB16, ZBTB20, ZCCHC2, ZEB1, ZFAND1, ZFP36L1, ZFPM2, ZFYVE21, ZFYVE26, ZKSCAN1, ZMYND11, ZNF12, ZNF14, ZNF148, ZNF175, ZNF273, ZNF292, ZNF329, ZNF395, ZNF451, ZNF573, ZNF652, ZNF7, ZNHIT3, ZSCAN18
